Paper: PMC8597719
Gene lists read by software from the paper's tables and supplementary files (Rummagene). Names were converted to human gene symbols, whatever the organism studied; row order is not kept.

Column: v1.xml-Table_7-Gene
Genes (6): SMAD9, BMPR2, ACVRL1, KCNK3, ENG, CAV1
